Paper: PMC10844315
Source: Rummagene, which extracts columns of genes from supplementary tables. Genes are given as human symbols even where the study used another organism, and not in the table's order.

Column: 41598_2024_52647_MOESM5_ESM.xlsx-Sheet1-ABCA1
Genes (8): A3GALT2, ABCA1, ABCC4, ACSL1, ADRB2, AGK, AUP1, KAT5

Column: 41598_2024_52647_MOESM5_ESM.xlsx-Sheet1-ABCA3
Genes (10): ABCA10, ABCA12, ABCG1, ABO, ACSL3, AGT, AUP1, BSCL2, CERK, PLIN2

Column: 41598_2024_52647_MOESM5_ESM.xlsx-Sheet1-ABCG1
Genes (10): ABCA12, ABCA2, ABHD5, ACSL5, AGTR1, B3GALT1, CDS1, CERKL, HTT, PLIN3

Column: 41598_2024_52647_MOESM5_ESM.xlsx-Sheet1-ABCG5
Genes (10): ABCA13, ABCA3, ACACB, AKT1, B4GALNT1, BMP6, CDS2, DGKA, PNPLA2, RAB7A

Column: 41598_2024_52647_MOESM5_ESM.xlsx-Sheet1-ABCG8
Genes (11): ABCA2, ABCA5, ACVR1C, AKT2, B4GALNT2, C1QTNF1, CIDEC, DGKB, FITM1, PRKAA1, SESN2

Column: 41598_2024_52647_MOESM5_ESM.xlsx-Sheet1-APOA1
Genes (11): ABCA3, ABCB11, ALKBH7, CD36, CRH, DDHD2, DGKD, FITM2, GBA1, PRKAA2, SPTLC1

Column: 41598_2024_52647_MOESM5_ESM.xlsx-Sheet1-APOA2
Genes (10): ABCA4, ABCB4, ANGPTL3, CRHR1, DGKE, EPRS1, FAF2, GBA2, LDAF1, SPTLC2

Column: 41598_2024_52647_MOESM5_ESM.xlsx-Sheet1-APOA4
Genes (9): ABCA5, ABCD1, APOA1, CRY1, DGKG, FABP3, FITM1, GBGT1, PISD

Column: 41598_2024_52647_MOESM5_ESM.xlsx-Sheet1-APOB
Genes (9): ABCA6, ABCG1, APOB, CRY2, DGKH, FITM2, GLT6D1, IRS2, PLA2G4C

Column: 41598_2024_52647_MOESM5_ESM.xlsx-Sheet1-APOE
Genes (9): ABCA7, ABCG4, APOC4, CYP19A1, DGKI, KAT5, PLPPR4, RNF213, SLC35C1

Column: 41598_2024_52647_MOESM5_ESM.xlsx-Sheet1-ATG2A
Genes (9): ABCA8, ABCG5, APOE, DAB2, DGKK, LDAF1, RPS6KB1, SMIM22, ST3GAL2

Column: 41598_2024_52647_MOESM5_ESM.xlsx-Sheet1-ATG2B
Genes (9): ABCA9, ABCG8, AUP1, DGKQ, EDN1, PISD, SLC27A1, SQLE, ST3GAL4

Column: 41598_2024_52647_MOESM5_ESM.xlsx-Sheet1-C2CD2L
Genes (8): ABCB1, ABHD4, B4GALNT1, DGKZ, FZD4, PLA2G4C, SLC27A2, ZFYVE1

Column: 41598_2024_52647_MOESM5_ESM.xlsx-Sheet1-CERT1
Genes (7): ABCB11, ABHD5, BSCL2, GAL, PIK3C2B, PLIN2, SLC27A4

Column: 41598_2024_52647_MOESM5_ESM.xlsx-Sheet1-CETP
Genes (7): ABCB4, ABHD8, C3, GALR1, PLIN3, SLC27A5, SPHK1

Column: 41598_2024_52647_MOESM5_ESM.xlsx-Sheet1-CPTP
Genes (7): ABCC1, ACACA, CAV1, GDF9, PLIN5, SLC2A1, SPHK2

Column: 41598_2024_52647_MOESM5_ESM.xlsx-Sheet1-ESYT1
Genes (6): ABCC10, ACOX1, CD36, GHRL, PNPLA2, SPX

Column: 41598_2024_52647_MOESM5_ESM.xlsx-Sheet1-GLTP
Genes (6): ABCC11, ACOX2, CDS1, IL1A, PNPLA3, STRA6

Column: 41598_2024_52647_MOESM5_ESM.xlsx-Sheet1-GLTPD2
Genes (6): ABCC2, ACOX3, CDS2, IL1B, PPIA, THBS1

Column: 41598_2024_52647_MOESM5_ESM.xlsx-Sheet1-GRAMD1A
Genes (5): ABCC3, ACOXL, CES1, INHBA, PPID

Column: 41598_2024_52647_MOESM5_ESM.xlsx-Sheet1-GRAMD1B
Genes (5): ABCC4, ACSM1, CIDEA, KCNQ1, PRKAA1

Column: 41598_2024_52647_MOESM5_ESM.xlsx-Sheet1-GRAMD1C
Genes (5): ABCD1, ACSM2A, CPT1A, KDM5B, PRKAA2

Column: 41598_2024_52647_MOESM5_ESM.xlsx-Sheet1-MTTP
Genes (5): ABCD2, ACSM3, CRP, LEP, PTGFRN

Column: 41598_2024_52647_MOESM5_ESM.xlsx-Sheet1-NPC2
Genes (5): ABCD3, ADCK1, CRY1, MAP2K6, RAB18

Column: 41598_2024_52647_MOESM5_ESM.xlsx-Sheet1-OSBP
Genes (5): ABCD4, ADORA1, CRY2, MIF, RAB3GAP1

Column: 41598_2024_52647_MOESM5_ESM.xlsx-Sheet1-OSBPL2
Genes (5): ABCG1, AKR1C1, DGAT1, NKX3-1, RNF213

Column: 41598_2024_52647_MOESM5_ESM.xlsx-Sheet1-OSBPL5
Genes (5): ABCG2, ANGPTL3, DGAT2, NMB, SMIM22

Column: 41598_2024_52647_MOESM5_ESM.xlsx-Sheet1-OSBPL8
Genes (5): ABCG4, ANGPTL4, EHD1, NOS2, SPART

Column: 41598_2024_52647_MOESM5_ESM.xlsx-Sheet1-PITPNA
Genes (5): ABCG5, ANGPTL8, ENPP1, OXT, SQLE

Column: 41598_2024_52647_MOESM5_ESM.xlsx-Sheet1-PITPNB
Genes (5): ABCG8, APOA1, FBXW7, P2RX4, TBC1D20

Column: 41598_2024_52647_MOESM5_ESM.xlsx-Sheet1-PITPNC1
Genes (5): ABHD5, APOA2, FFAR2, P2RX7, TSPO2

Column: 41598_2024_52647_MOESM5_ESM.xlsx-Sheet1-PITPNM1
Genes (5): ACACB, APOA4, FITM1, PLA2G10, ZFYVE1

Column: 41598_2024_52647_MOESM7_ESM.xlsx-Uni_cox-Characteristics
Genes (1520): A1CF, A4GNT, AADAC, ABAT, ABCA5, ABCC3, ABCC5, ABCG2, ABCG5, ABCG8, ABHD17C, ABHD18, ABHD2, ABHD3, ABHD6, ABLIM1, ABLIM2, ACAA2, ACADS, ACADVL, ACE2, ACMSD, ACO2, ACOT11, ACOT9, ACOX1, ACRBP, ACSL3, ACSL5, ACSM1, ACSS2, ACTR1B, ACY3, ADAM28, ADAMTS15, ADAP1, ADCK1, ADCY3, ADCY6, ADGRF1, ADGRG2, ADGRG4, ADGRG7, ADH1A, ADH1C, ADH4, ADH6, ADH7, ADI1, ADIPOR2, ADTRP, AEBP2, AFTPH, AGA, AGAP6, AGR2, AGR3, AGTRAP, AKAP1, AKAP19, AKR1A1, AKR1B10, AKR1C1, AKR1C3, AKR1C4, AKR7A2, AKR7A3, ALDH1A1, ALDH1L2, ALDH2, ALDH3A1, ALDH3B1, ALDH9A1, ALDOB, ALG1, ALKAL2, ALKBH7, ALPI, AMIGO2, AMN, ANG, ANKRD36C, ANKRD9, ANKS4B, ANO1, ANO10, ANO7, ANO9, ANPEP, ANXA10, ANXA11, ANXA13, ANXA3, ANXA4, AOC1, AP1G2, AP1M2, AP1S2, AP3M2, APH1A, APH1B, APOA1, APOA4, APOB, APOBEC1, APOC3, APPL2, AQP10, AQP11, AQP5, ARHGAP12, ARHGEF16, ARHGEF28, ARHGEF5, ARL14, ARL2, ARL4A, ARL6, ARL6IP1, ARPP19, ARSD, ARX, ASAH2B, ASAP1, ASAP2, ASB13, ASCC2, ASIC2, ASIC5, ASL, ASPHD2, ASPRV1, ASS1, ATOSB, ATP10B, ATP13A4, ATP1A1, ATP1B1, ATP2A3, ATP2C2, ATP5IF1, ATP7B, ATP8B1, ATP9B, ATXN7L1, ATXN7L3B, AVPI1, AXDND1, B3GALT4, B3GALT5, B3GNT3, B3GNT6, B3GNT7, B3GNT8, B4GALNT3, B4GALT4, BACE2, BAD, BAIAP2L1, BARX2, BBIP1, BBS4, BCAR3, BCAS1, BCAT1, BCL2L14, BCL2L15, BCO1, BDH1, BECN1, BEX5, BHMT, BICDL1, BICDL2, BIK, BLMH, BLNK, BLOC1S1, BLVRB, BMP2, BMP5, BNIP3, BNIP3L, BOD1, BPIFB1, BPNT1, BRMS1L, BTD, BTF3L4, BTNL3, BTNL8, C11orf86, C16orf46, C16orf89, C17orf78, C19orf33, C1GALT1, C1QTNF12, C1orf115, C1orf116, C1orf210, C1orf226, C20orf202, C21orf91, C2orf72, C3orf52, C4BPB, C5orf46, C6, C6orf136, C6orf58, C9orf152, CA1, CA11, CA14, CA2, CA9, CABLES1, CACFD1, CACNA2D4, CALCOCO2, CALML4, CALU, CAMK2D, CAMK2N1, CAMKMT, CAMSAP2, CAMSAP3, CAPN11, CAPN13, CAPN5, CAPN8, CAPN9, CARD10, CARD6, CARMIL1, CASP6, CASZ1, CATSPERB, CBLB, CBLC, CBR1, CBX1, CCDC102A, CCDC28A, CCDC28B, CCDC82, CCDC88A, CCDC88B, CCK, CCL25, CCL28, CCL8, CD151, CD207, CD24, CD82, CDC42EP5, CDC50B, CDH17, CDHR2, CDHR5, CDK10, CDK17, CDK2AP1, CDS1, CDX1, CDX2, CEACAM5, CEACAM6, CEL, CEMIP2, CEP135, CEP19, CEP43, CES2, CES3, CETN2, CFAP97, CFTR, CGN, CHGA, CHMP2A, CHP1, CHP2, CHST5, CHST7, CIB1, CIDEB, CIDEC, CIMAP2, CISD3, CITED1, CITED2, CLCA1, CLDN12, CLDN15, CLDN18, CLDN23, CLINT1, CLMN, CLRN3, CLTB, CLTRN, CLYBL, CMAS, CMBL, CMTM4, CNDP1, CNGA1, CNN3, CNPPD1, CNTN3, COG7, COL17A1, COL28A1, COL6A5, COPS8, COQ8A, COQ9, CORO1C, CORO2A, COX4I1, COX7B, CPB1, CPD, CPEB3, CPS1, CPT2, CPVL, CRACD, CRACDL, CRAT, CREB3L1, CRYL1, CSNK2A2, CSRNP2, CSTA, CTNNBIP1, CTSE, CUEDC1, CUEDC2, CWH43, CXADR, CXCL14, CXCL17, CYB5D2, CYP1B1, CYP24A1, CYP2B6, CYP2C18, CYP2C19, CYP2C9, CYP2J2, CYP2R1, CYP2S1, CYP3A4, CYP3A43, CYP3A5, CYP4F11, CYP4F12, CYP4F2, CYP4F3, CYSTM1, DACH1, DAPK1, DAPK2, DARS1, DAZAP2, DCAF12L1, DDAH1, DDC, DDHD1, DEF8, DEFA5, DEFA6, DENND11, DENND4A, DEPDC5, DEPTOR, DERA, DGAT1, DGKA, DGKD, DHRS11, DHRS12, DHRS3, DHRS9, DHX32, DISP1, DISP2, DMBT1, DMTN, DNAH8, DNAJC22, DNASE1, DNM2, DNM3, DNMBP, DOCK11, DOCK5, DOK4, DOLPP1, DOP1B, DPF2, DPP4, DQX1, DSC2, DSG4, DSP, DSTYK, DTX4, DUOX2, DUOXA2, DUSP4, DYNC1LI1, ECHS1, EDEM3, EDN3, EEIG1, EFCAB14, EFHD2, EFNA2, EFNB2, EGR2, EHHADH, EIF2AK3, EIF4EBP2, ELAPOR1, ELF2, ELMO3, ELOVL5, ELOVL6, EME2, EMID1, ENHO, ENKUR, ENPP3, ENPP6, ENTPD3, ENTPD5, ENTREP1, EPB41L4B, EPHB1, EPHX2, EPN3, EPS8, EPS8L1, EPS8L2, EPS8L3, ERBB3, ERGIC1, ERICH4, ERICH5, ERLN, ERN2, ESRRA, ESYT1, ETFB, ETFDH, ETNK1, ETV5, EVA1A, EXOC1, EXOC6B, EYA2, F11R, F2RL1, FA2H, FAAH, FABP1, FABP2, FADS3, FAM107B, FAM110C, FAM120AOS, FAM120C, FAM171B, FAM174B, FAM186A, FAM216A, FAM221A, FAM241A, FAM3B, FAM3D, FAM53B, FAM53C, FAM89B, FARP2, FBP1, FBP2, FBXL13, FBXL8, FBXO34, FCGBP, FCGRT, FCRLB, FCSK, FEM1B, FER, FGD4, FGD6, FHIP1B, FJX1, FKBP1B, FKBP5, FLRT3, FMN1, FMNL2, FMO4, FMO5, FNBP1L, FOLH1, FOLR1, FOXA2, FOXA3, FOXQ1, FRAT1, FRK, FRMD4B, FRY, FUCA1, FUNDC1, FUOM, FUS, FUT2, FUT3, FUT4, FUT6, FUT9, FXYD3, FZD2, FZD5, GAL3ST1, GALC, GALE, GALK2, GALM, GALNT10, GALNT12, GALNT18, GALNT3, GALNT5, GALNT6, GALNT7, GAREM1, GAST, GATA4, GATA6, GATM, GBA3, GC, GCC2, GCG, GCKR, GCNT1, GCNT3, GCNT4, GDA, GDF11, GDPD1, GDPD2, GDPD3, GFPT1, GFUS, GGT6, GHRL, GID4, GIP, GIPC2, GJB1, GKN1, GKN2, GLOD5, GLYCTK, GMDS, GMIP, GNA11, GNA14, GNAQ, GNB5, GNG10, GNG12, GNG5, GOLGA7B, GOLIM4, GOLM1, GOLPH3L, GOLT1A, GP2, GPA33, GPD1, GPD1L, GPR160, GPR85, GPRIN2, GPX2, GPX3, GPX4, GRAMD1B, GRAMD4, GRTP1, GSDMB, GSTA1, GSTM1, GSTM4, GSTT2, GUCA2B, GUCD1, GUCY2C, H3C6, HAAO, HABP4, HADHA, HAPLN1, HAPLN4, HDHD3, HEATR5B, HECTD3, HEPACAM2, HEPH, HES1, HES4, HEXIM1, HEY1, HGD, HHIP, HHLA2, HIGD1A, HIGD2A, HIKESHI, HILPDA, HIP1, HIPK3, HMGCL, HNF1B, HNF4A, HNF4G, HNRNPM, HOMER2, HOOK2, HPGD, HSD11B2, HSD17B11, HSD17B2, HSF2, HSPA13, HTR1D, HYAL1, HYCC1, ICA1, ID1, IDH1, IDNK, IER5L, IFRD1, IFT172, IFT20, IFT38, IFT81, IGFBP2, IGSF9, IHH, IKZF2, IL22RA1, ILDR1, IMPA2, INAVA, INSC, IP6K3, IPO7, IQCE, IQGAP2, IRF6, IRX3, IRX5, ISX, ITLN1, ITPKA, ITPR3, IVD, IYD, JMY, JTB, KANSL3, KATNIP, KAZALD1, KBTBD11, KCNE2, KCNE3, KCNJ15, KCNJ3, KCNK1, KCNK10, KCNK5, KCNK6, KCNN4, KCNQ1, KCTD20, KDM2B, KDM7A, KHK, KHNYN, KIAA0319L, KIAA0513, KIAA1586, KIAA1671, KIF12, KIF13B, KIF16B, KIF3A, KIFAP3, KLC4, KLF12, KLF2, KLF4, KLHDC7A, KLHL15, KLHL25, KLK1, KLK11, KLK15, KRCC1, KRT12, KRT20, KTN1, LASP1, LCA5, LCN2, LCOR, LDHB, LDHD, LDLRAD3, LEAP2, LENG9, LFNG, LGALS3, LGALS3BP, LGALS4, LGALSL, LGR4, LIMA1, LIMCH1, LIPF, LIPG, LIPH, LLGL2, LMO7, LNX1, LNX2, LONRF1, LONRF3, LPAR5, LPCAT3, LPCAT4, LPIN2, LRATD1, LRP12, LRRC19, LRRC31, LRRC66, LRRC75A, LTBP3, LTF, LTK, LYPD6, LYPD6B, LYZ, MACC1, MAFK, MAGI3, MAL, MAL2, MALL, MALRD1, MALT1, MAML1, MAN1A1, MANSC1, MAP3K13, MAP7D2, MAPK3, MARVELD2, MAST2, MAST3, MCF2L, MCU, ME1, MECOM, MEP1A, MEP1B, MEX3B, MFSD11, MFSD2A, MGAM, MGAT3, MGAT4A, MGAT4B, MGAT5, MGLL, MGST2, MGST3, MIA2, MIA3, MICALL2, MIGA2, MINK1, MLEC, MLN, MLPH, MLX, MMD, MMEL1, MMP15, MMP28, MOB1B, MOGAT2, MOGAT3, MON1B, MORF4L1, MPC1, MPC2, MPND, MPST, MPZL3, MRAP2, MS4A8, MSANTD4, MSMB, MST1R, MT-ATP6, MT-CO2, MT-ND2, MT-ND4, MT1E, MT1F, MT1G, MT1H, MT1M, MTARC2, MTHFR, MTMR10, MTMR11, MTTP, MTUS1, MUC1, MUC13, MUC17, MUC2, MUC20, MUC3B, MUC5AC, MUC6, MUCL3, MVP, MYCN, MYL6B, MYO15B, MYO1A, MYO1B, MYO1D, MYO5B, MYO5C, MYO6, MYO7B, MYORG, MYPN, MYRF, MYRFL, MYZAP, NAB2, NAGS, NAP1L1, NAPEPLD, NAPRT, NAT14, NAT2, NBEAL2, NBPF20, NDE1, NDNF, NDST4, NDUFS2, NEDD4L, NFIL3, NGEF, NHERF1, NHERF4, NHSL1, NHSL3, NIPAL2, NME4, NMUR2, NOD1, NOS2, NOSTRIN, NOTCH1, NOX1, NPAS2, NPC1L1, NPNT, NQO1, NR0B2, NR1H4, NR1I2, NR2F6, NR5A2, NRG4, NRIP3, NSG1, NTAN1, NUB1, NUDT12, NUDT16, NUDT18, NUPR1, OAF, OAT, OCEL1, OCIAD2, OCLN, ODF2L, OLFM4, ONECUT2, OR2A4, ORMDL1, OSBPL7, OSBPL8, OSR2, OTC, OTULINL, OVOL2, P2RY2, P3H2, PAFAH2, PAGR1, PAIP2, PAK1, PANK1, PANX1, PAPSS1, PAQR8, PARD6G, PARP4, PBDC1, PBLD, PCDHB14, PCDHB2, PCDHB7, PCK1, PCK2, PCNP, PCSK7, PDCD6IP, PDE4DIP, PDIA2, PDK2, PDK4, PDZK1, PDZK1IP1, PELI2, PELO, PEPD, PEX11A, PEX11B, PEX11G, PFKFB2, PFKL, PGAP4, PGBD5, PGC, PGCKA1, PGPEP1, PHETA1, PHGR1, PHKB, PHLPP2, PHTF2, PHYH, PIERCE2, PIEZO1, PIGR, PIK3C2B, PIK3C2G, PIP4K2C, PIP5K1B, PIWIL2, PIWIL4, PJA1, PKIB, PKNOX1, PLA2G12B, PLA2G4F, PLAAT2, PLAC8, PLBD1, PLCE1, PLEKHA2, PLEKHA6, PLEKHA7, PLEKHG6, PLEKHH1, PLIN2, PLK2, PLLP, PLOD2, PLS1, PLXNA2, PLXNB2, PMM2, PNLIPRP2, POGLUT2, POLM, POLR3GL, POPDC3, POU5F1B, PPARA, PPARG, PPARGC1B, PPFIBP2, PPIP5K1, PPP1R11, PPP1R12A, PPP1R14D, PPP1R16A, PPP1R1B, PPP1R1C, PPP1R36, PPP2R2B, PPP2R5A, PPP4C, PRAP1, PRDM16, PRDX5, PRELID2, PRKAR1A, PRKCD, PRLR, PRMT7, PROM1, PROM2, PRR13, PRR14L, PRR15, PRR15L, PRRG2, PRSS12, PRSS16, PRSS2, PRSS3, PRSS8, PRXL2B, PRXL2C, PSAPL1, PSCA, PSD4, PSG5, PSG9, PSMG4, PTER, PTGER2, PTGR1, PTK2B, PTK6, PTPN12, PTPN3, PTPRF, PTPRH, PTPRN2, PTPRR, PUDP, PUS10, PYGB, PYGL, PYM1, RAB11A, RAB11FIP1, RAB11FIP4, RAB12, RAB25, RAB27A, RAB27B, RAB3D, RABAC1, RALGDS, RALGPS1, RALGPS2, RAPGEF4, RAPGEFL1, RAPH1, RARB, RASAL1, RASEF, RASSF6, RAVER2, RBKS, RBM47, RBP2, RCN2, RDH10, RDH12, RECQL, REEP6, REG3A, REG4, RELT, REPS2, RETREG1, RETSAT, REXO2, RFK, RHBDF2, RHBDL2, RHOBTB1, RHPN2, RILP, RIOK3, RIPK3, RIPK4, RNASE1, RNASE4, RNASEL, RNF103, RNF111, RNF128, RNF144B, RNF183, RNF186, RNPEP, RNPEPL1, ROBO3, RORC, RPH3AL, RPS6KC1, RRAGD, RRM2B, RRP1B, RSPH1, S100A10, S100A14, S100G, S100P, S100PBP, SACK1E, SAR1B, SAXO5, SCAMP2, SCGB2A1, SCGB3A1, SCIN, SCNN1A, SCNN1B, SCP2, SCRN2, SDC1, SDR16C5, SEC16B, SEC22B, SEC62, SELENBP1, SEMA3A, SEMA4G, SEMG1, SEPTIN6, SERINC2, SERINC5, SERPINB6, SGK2, SGPP1, SGPP2, SGSM3, SH2D4A, SH3BGRL2, SH3RF1, SH3RF2, SHD, SHH, SHROOM1, SHROOM3, SI, SIDT2, SIGLEC15, SIPA1L3, SIRT7, SIX1, SIX4, SLC10A2, SLC10A7, SLC13A2, SLC15A4, SLC16A9, SLC17A4, SLC1A1, SLC1A3, SLC22A23, SLC22A5, SLC23A3, SLC25A16, SLC25A20, SLC25A30, SLC25A34, SLC26A3, SLC26A9, SLC27A1, SLC28A2, SLC2A10, SLC2A13, SLC2A2, SLC30A10, SLC35C1, SLC35D1, SLC35D2, SLC35D3, SLC35G1, SLC35G2, SLC36A1, SLC36A4, SLC37A1, SLC38A2, SLC39A11, SLC39A5, SLC39A9, SLC3A1, SLC41A1, SLC41A2, SLC43A1, SLC44A2, SLC44A3, SLC44A4, SLC45A3, SLC45A4, SLC4A4, SLC51A, SLC51B, SLC52A1, SLC5A1, SLC5A3, SLC5A9, SLC60A1, SLC67A1, SLC67A2, SLC6A19, SLC6A20, SLC6A8, SLC7A8, SLC7A9, SLC9A2, SLCO3A1, SLFN11, SMAD6, SMAGP, SMCO4, SMIM14, SMIM22, SMIM24, SMIM5, SMPD3, SMPDL3A, SNAPC1, SNX1, SNX25, SOSTDC1, SOWAHA, SPAG1, SPAG16, SPATA18, SPATA6, SPATA6L, SPG11, SPHK2, SPINK1, SPINK13, SPINK2, SPINK4, SPINK5, SPINK7, SPINT2, SPIRE1, SPIRE2, SPP1, SPPL2B, SPRED2, SPRING1, SPTSSB, SRD5A3, SSBP3, SSH1, SST, SSTR1, SSUH2, ST14, ST6GALNAC1, STAP2, STARD10, STARD5, STAT3, STC2, STK24, STK32B, STK39, STMN3, STN1, STRADB, STS, STX19, STX3, STXBP1, STXBP4, STYK1, SUCLG1, SUCLG2, SULT1A1, SULT1A2, SULT1B1, SULT1C2, SULT1E1, SYT16, SYTL1, SYTL2, SYTL5, TACC2, TAF10, TAF3, TAOK1, TBC1D1, TBC1D22A, TBC1D8B, TBL1X, TBX3, TCEA3, TCF7L2, TCN1, TCP11L1, TCTA, TEKT5, TENT5A, TEP1, TESC, TEX11, TFCP2L1, TFF1, TFF2, TFF3, TGFB2, TINAG, TIPARP, TJP2, TJP3, TKFC, TLCD2, TLL2, TLN2, TLR5, TM4SF20, TM4SF4, TM4SF5, TM6SF2, TM9SF3, TMBIM6, TMC4, TMC5, TMEM106C, TMEM109, TMEM116, TMEM117, TMEM120A, TMEM121, TMEM125, TMEM131L, TMEM163, TMEM169, TMEM171, TMEM181, TMEM184A, TMEM229B, TMEM237, TMEM248, TMEM266, TMEM270, TMEM37, TMEM38A, TMEM45B, TMEM53, TMEM54, TMEM59, TMEM63A, TMEM87B, TMEM92, TMOD2, TMPRSS15, TMPRSS2, TMPRSS4, TMT1B, TMTC3, TNFRSF11A, TNFSF13, TOB2, TOM1L1, TOM1L2, TOR4A, TOX3, TPH1, TPPP, TPRG1L, TPRN, TRABD2A, TRAF3, TRAF3IP2, TRAF4, TRAK1, TREH, TRHDE, TRIM31, TRIP11, TRIQK, TRMT44, TRNP1, TRPM4, TRPS1, TSKU, TSLIG3C, TSPAN1, TSPAN12, TSPAN13, TSPAN15, TSPAN3, TSPAN31, TSPAN8, TST, TTBK2, TTC13, TTC22, TTC36, TTC38, TTC39A, TTC8, TTL, TTLL6, TUBAL3, TWSG1, TXN2, UAP1, UBE2D1, UBE2E1, UBL3, UGCG, UGDH, UGT2A3, UGT2B15, UGT2B17, UGT2B28, UNC5CL, UPK1B, UROD, USH1C, USP13, USP3, USP30, USP31, USP53, USP54, UST, VAMP8, VASH2, VAV3, VDR, VIL1, VILL, VIPR1, VKORC1, VNN1, VSIG1, VSIG10, VSIG2, VSTM2A, VTCN1, WNK4, WNT4, WWP2, XDH, XPNPEP2, YBX3, ZBTB25, ZBTB7C, ZC3HAV1L, ZDHHC3, ZFAND2B, ZFP1, ZFP36L1, ZFP36L2, ZFP90, ZFPM1, ZFYVE28, ZG16, ZG16B, ZNF136, ZNF175, ZNF211, ZNF22, ZNF222, ZNF225, ZNF227, ZNF230, ZNF235, ZNF281, ZNF284, ZNF319, ZNF382, ZNF428, ZNF436, ZNF488, ZNF513, ZNF524, ZNF555, ZNF567, ZNF618, ZNF630, ZRANB1, ZSWIM5, ZZEF1
